Gene lists read by software from the paper's tables and supplementary files (Rummagene). Names were converted to human gene symbols, whatever the organism studied; row order is not kept.

Genes (6): MGAT5, CIMAP1B, CDH8, NCOA5, LRRC34, TERT
Column: v1.xml-Table_3-Gene_s_of_interest

Paper: PMC6763347
